Paper: PMC9801655 (part 1 of 4)
Source: Rummagene, which extracts columns of genes from supplementary tables. Genes are given as human symbols even where the study used another organism, and not in the table's order.

Column: 13578_2022_948_MOESM3_ESM.xlsx-Amplification_regions_in_CPCS1-14q13_1
Caption: frequencies, the CPCS2 subtype presented higher CNV frequencies than the CPCS1 subtype on chromosomes **3**  Additional file 3: Table S3. Recurrent amplification and deletion regions in the two subtypes calculated by GISTIC2.0
Genes (17): MBIP, SNX6, CFL2, SPTSSA, SRP54, INSM2, PRORP, BAZ1A, RALGAPA1, NFKBIA, FAM177A1, EAPP, NPAS3, PSMA6, EGLN3, PPP2R3C, BRMS1L

Column: 13578_2022_948_MOESM3_ESM.xlsx-Amplification_regions_in_CPCS1-7q34
Genes (7): OR9A2, OR6V1, KEL, TRPV6, EPHB6, TRPV5, SOFU1

Column: 13578_2022_948_MOESM3_ESM.xlsx-Amplification_regions_in_CPCS1-1q21_3
Genes (484): SLAMF8, FCGR2C, SDHC, FCRL1, OR6P1, GPA33, OR10K2, MRPL24, PRUNE1, ATF6, METTL25B, SH2D1B, FCGR2A, PRRC2C, SNAPIN, KCNJ10, UBE2Q1, ZNF687, FLAD1, S100A16, BCAN, BGLAP, FCRLA, ENTREP3, SPRR2D, BOLA1, LYSMD1, S100A2, SERPINC1, SH2D2A, C1orf54, NBPF14, PPIAL4A, CRCT1, DCST2, PI4KB, PSMB4, RPTN, TNR, FLG, CRNN, FMO4, PMF1-BGLAP, H2BC21, VANGL2, NUF2, SPRR3, H2AC21, LELP1, TCHH, CHD1L, MTMR11, METTL13, UFC1, S100A12, S100A8, CCDC181, RAB13, CTSS, GPHRA, NBPF15, TAGLN2, NOS1AP, CREG1, UBQLN4, NR1I3, PPIAL4C, TMOD4, SLAMF1, PEX19, TPM3, MROH9, FCRL5, RABGAP1L, MLLT11, SMG5, S100A10, CGN, CRABP2, TSACC, FCRL3, SLAMF7, SSR2, PPIAL4G, HAPLN2, S100A11, MINDY1, GBA1, FCRL6, RUSC1, ETV3, PGLYRP3, SYT11, OR6K6, GPR52, ARHGAP30, FCGR1A, TSTD1, NME7, KLHDC9, SPRR2E, SCYL3, HSD17B7, NAXE, OR6K2, S100A5, CLK2, TNFAIP8L2-SCNM1, SCNM1, ADAM30, FCGR3A, CRP, PBX1, SPRR2G, CD1E, ILDR2, LCE1B, SPATA46, SPRR2A, LCE3A, PRR9, S100A7, KRTCAP2, MEX3A, FCGR3B, CADM3, APCS, H2BC18, MRPL9, THEM5, SV2A, CREB3L4, TNN, OR10J5, S100A7A, ANKRD45, ATP8B2, KIFAP3, H3C15, ASH1L, LTAP1, BLZF1, RXFP4, ILF2, SLC19A2, SMCP, RORC, HCN3, ZBTB7B, PLEKHO1, UHMK1, POGK, TMCO1, MRPS14, PPOX, RBM8A, TDRD10, ITLN2, CDC42SE1, CACYBP, RIT1, LCE3C, SPRR1A, MTX1, SPRR4, CFAP126, TNFSF4, GOLPH3L, PPIAL4D, LAMTOR2, ARHGEF2, NCSTN, S100A13, CRTC2, FMO3, ADAMTSL4, REG4, SLC27A3, SLAMF9, TDRKH, CD48, APOA2, SCAMP3, LIX1L, MRPS21, SPRR2F, RAB25, RPS27, H2AC19, SLC9C2, MEF2D, KIAA0040, CD247, HSPA6, H3C13, CHRNB2, SEMA6C, EFNA1, FAM78B, GORAB, HDGF, BCL9, PSMD4, EFNA3, ISG20L2, INTS3, CASQ1, JTB, POU5F1B, DEDD, LCE1C, CERS2, CHTOP, BNIPL, XCL2, CD160, LCE5A, HSD3B1, HJV, FMO1, OR6N2, OR10R2, IQGAP3, SLC39A1, RHBG, OR10T2, PMVK, DCAF8, GPR161, DUSP23, MGST3, THBS3, RC3H1, PIGM, TBX19, ADAM15, GPHRB, FCGR2B, APH1A, TXNIP, ZNF697, S100A14, PIP5K1A, COPA, SNX27, RCSD1, TARS2, LRRC71, PHGDH, HORMAD1, POLR3C, TCHHL1, KCNN3, SHE, SPRR1B, CD1D, CD1A, RNF115, LMNA, VHLL, PYGO2, CIART, NES, PFDN2, TUFT1, LMX1A, ATP1A2, ARHGEF11, HRNR, ENSA, ACKR1, PRRX1, GABPB2, PPIAL4F, RUMY4, MPZL1, SELL, SPRR2B, CD244, MUC1, POGZ, PRPF3, FLG2, LCE2D, IGSF8, NBPF11, SLC50A1, UCK2, ALDH9A1, LCE3E, PEA15, SELENBP1, CFAP141, LINGO4, B4GALT3, FIRRM, ADAR, FCER1G, DARS2, TOMM40L, NHLH1, CTSK, KLHL20, LCE1E, H3C14, C1orf105, NIT1, AIM2, GLMP, PGLYRP4, TIPRL, S100A6, S100A9, GPATCH4, PEAR1, MCL1, VSIG8, SEC22B, RUMY2, LCE2B, SFT2D2, LCE3D, DPM3, NOTCH2, S100A3, NUP210L, CA14, VPS45, LCE6A, PRDX6, PYHIN1, PRKAB2, INSRR, KCNJ9, PBXIP1, MPZ, MAEL, OR6K3, DCST1, FMO5, DUSP12, SPTA1, PIAS3, CFAP45, GON4L, OR6Y1, MPC2, NTMT2, SEMA4A, DDR2, ITGA10, LENEP, RGS4, PEX11B, F11R, CD1C, THEM4, OR10Z1, TRIM46, SELE, KHDC4, USF1, LCE1A, CD84, CCDC190, ARNT, OR6N1, NECTIN4, RGS5, IGSF9, LCE3B, VAMP4, RXRG, PKLR, RIIAD1, LCE2A, UAP1, CD1B, PPIAL4E, OTUD7B, IFI16, ITLN1, NPR1, DAP3, OR10X1, C1orf56, ANXA9, YY1AP1, METTL18, OR10K1, OAZ3, LCE4A, S100A1, ANP32E, IVL, HAX1, C1orf226, H4C15, TADA1, USP21, FCRL4, GJA8, ADAMTS4, LCE1F, OR10J1, XCL1, GJA5, CENPL, SUCO, CCT3, DCAF6, IL6R, KPRP, EFNA4, NDUFS2, LCE2C, PRCC, ADCY10, FCRL2, LRRC52, LY9, DENND4B, NTRK1, S100A4, TTC24, FCRLB, SHC1, H2AC20, SETDB1, UBAP2L, RFX5, MNDA, ATP1B1, KPLCE, ETV3L, ECM1, NBPF9, DNM3, FCER1A, PIGC, AQP10, NBPF10, OLFML2B, SELP, MSTO1, LCE1D, C2CD4D, TMEM79, SF3B4, HMGCS2, SLC25A44, NUDT17, ANKRD35, ZBTB37, FASLG, PDE4DIP, PAQR6, DPT, MYOC, FDPS, SLAMF6, FMO2, COP1, H2AC18, PDZK1, POLR3GL, PCP4L1, PMF1, GATAD2B, H4C14, CD5L, VPS72, KIRREL1, CKS1B, F5, SRGAP2B, ACP6, ATP1A4, RPRD2, TIPE2, ANKRD34A, CELF3, POU2F1, TNFSF18

Column: 13578_2022_948_MOESM3_ESM.xlsx-Amplification_regions_in_CPCS1-15q26_1
Genes (15): FANCI, ANPEP, TICRR, KIF7, PLIN1, RLBP1, ARPIN-AP3S2, MESP1, AP3S2, MESP2, RHCG, PEX11A, WDR93, ABHD2, POLG

Column: 13578_2022_948_MOESM3_ESM.xlsx-Amplification_regions_in_CPCS1-3q27_2
Genes (145): TBL1XR1, SLITRK3, ATP13A3, GNB4, OSTN, EHHADH, MAP6D1, ACTRT3, RPL39L, XXYLT1, TMEM207, EPHB3, FGF12, HRG, LPP, GP5, RTP4, LRRC15, DNAJC19, ST6GAL1, LRRC31, LIPH, PDCD10, ZNF639, USP13, ETV5, DVL3, CLCN2, MAP3K13, CRYGS, FETUB, TMEM41A, SERPINI1, FAM43A, EIF4G1, CLDN11, LRRC34, MAGEF1, RTP1, ZMAT3, MRPL47, GPR160, TTC14, P3H2, HES1, TNFSF10, FXR1, IGF2BP2, TMEM212, PRKCI, ABCC5, NDUFB5, SOX2, CLDN16, C3orf70, TRA2B, SEC62, AP2M1, PLAAT1, SERPINI2, HTR3C, EIF4A2, MYNN, MCF2L2, SENP2, SLC7A14, HTR3D, BCL6, ECT2, NLGN1, OPA1, PEX5L, DGKG, GHSR, CPN2, VPS8, CCDC50, FAM131A, WDR49, ZBBX, PYDC2, LRRIQ4, THPO, EIF5A2, CAMK2N2, FNDC3B, MASP1, SI, POLR2H, NCEH1, SPATA16, MCCC1, GMNC, ACTL6A, ECE2, ATP13A5, KCNMB2, CHRD, IL1RAP, PARL, RTP2, CLDN1, DNAJB11, GOLIM4, KLHL6, ACAP2, PSMD2, MFN1, TP63, BCHE, RPL22L1, RFC4, KLHL24, PHC3, AHSG, TBCCD1, SAMD7, VWA5B2, ADIPOQ, CCDC39, B3GNT5, ATP11B, LSG1, TPRG1, KNG1, ABCF3, SKIL, ALG3, HTR3E, MECOM, SST, DCUN1D1, KCNMB3, PIK3CA, PLD1, ATP13A4, SLC2A2, TMEM44, EIF2B5, MB21D2, UTS2B, TNIK, NAALADL2, YEATS2, LAMP3

Column: 13578_2022_948_MOESM3_ESM.xlsx-Amplification_regions_in_CPCS1-17q25_3
Genes (261): SYNGR2, SPHK1, CSH2, ST6GALNAC2, INTS2, ARL16, RHBDF2, CCDC57, IL40, NAT9, TEPSIN, EXOC7, USH1G, KCNJ16, UBE2O, ENDOV, BTBD17, LRRC45, TMC6, GH1, CD7, ITGB4, SLC25A10, NOL11, TEX2, OTOP3, CD300LB, CD79B, CASKIN2, TACO1, SLC38A12, NARF, KCNH6, ABCA5, KCTD2, OTOP2, P4HB, SMURF2, FAM20A, QTGAL, MAP2K6, ABCA6, CBX8, LRRC37A3, WBP2, WDR45B, CD300A, FSCN2, SLC39A11, ALYREF, SLC26A11, QRICH2, CYTH1, MED13, NUP85, LIMD2, TRIM65, ACTG1, TNRC6C, UNK, PITPNC1, TLK2, CEP95, GH2, CD300E, GPR142, CSH1, BAIAP2, FAAP100, METRNL, TK1, RNF157, GPRC5C, HID1, CCDC40, SLC16A6, SSTR2, CSHL1, USP36, KPNA2, VCF1, JMJD6, MRPL12, ABCA9, MXRA7, CYB561, RECQL5, CDC42EP4, CEP112, COG1, PSMD12, MRC2, ATP5PD, OXLD1, ENPP7, PECAM1, MFSD11, METTL2A, TRIM47, SCN4A, POLG2, SMARCD2, PRKCA, GCGR, RBFOX3, CBX4, SOCS3, MCRIP1, MIF4GD, FTSJ3, DNAH17, UTS2R, HEXD, MRPS7, ERN1, CDR2L, HGS, C17orf58, CD300LD, PPP1R27, LLGL2, SECTM1, ZACN, NT5C, GALR2, GALK1, APOH, PVALEF, NOTUM, MAFG, FASN, NHERF1, KIF19, FOXK2, H3-3B, NPB, FDXR, ENGASE, JPT1, FADS6, NPLOC4, TBCD, TEX19, GPS1, SLC16A3, ICAM2, FOXJ1, BIRC5, ASPSCR1, TMC8, WIPI1, CARD14, ANAPC11, RFNG, HELZ, LMTK1, CDK3, RAB37, SLC38A10, CSNK1D, CCDC47, UBALD2, PRR29, METTL23, C1QTNF1, MTNAP1, SRSF2, RPTOR, FN3K, SOX9, BPTF, CD300C, DCAF7, SLC16A5, FBF1, CACNG1, UNC13D, ACE, TIMP2, SDK2, CYBC1, MRPL38, EVPL, GRIN2C, PSMC5, TSEN54, AMZ2, MAP3K3, CCDC137, ARMC7, DCXR, GNA13, CACNG4, MGAT5B, CPSF4L, EIF4A3, AANAT, CYGB, STRADA, SGSH, DDX5, PYCR1, ABCA8, BAHCC1, TMEM94, SRP68, ACOX1, TEN1, CHMP6, SMIM5, MYO15B, PRCD, CACNG5, ARSG, ERLN, CBX2, BRIP1, ARHGDIA, PDE6G, AXIN2, MILR1, GRB2, CD300LF, LGALS3BP, MYADML2, EFCAB3, PGS1, RAB40B, SLC25A19, KCNJ2, DNAI2, DUS1L, NDUFAF8, TTYH2, GAA, GGA3, RAC3, FN3KRP, RPL38, PCYT2, PRKAR1A, AFMID, TSPAN10, SAP30BP, PRPSAP1, RNF213, OGFOD3, TANC2, SEC14L1, RGS9, SUMO2, MRPL58, ABCA10, NPTX1, ST6GALNAC1, DDX42, TBC1D16, TMEM235, CANT1, SIRT7, ZNF750

Column: 13578_2022_948_MOESM3_ESM.xlsx-Deletion_regions_in_CPCS1-2q37_1
Genes (190): PAX3, DRC11, CHPF, ASIC4, ATG16L1, AGXT, AP1S3, RAMP1, CYP27A1, ASB18, C2orf72, USP37, KCNJ13, ALPG, RHBDD1, SP140L, NUCLEOLIN, PASK, SP110, COL4A4, BOK, PLCD4, ANKZF1, ECEL1, DNPEP, TEX44, TMEM198, MAB21L4, COPS9, SNED1, DGKD, CAB39, TRPM8, SLC23A3, ANKMY1, UGT1A7, CHRND, DNAJB2, KCNE4, RNPEPL1, CAPN10, SP140, GIGYF2, CNOT9, IFT54, B3GNT7, AQP12A, ABCB6, CFAP65, ALPI, OR6B2, OR6B3, VIL1, TIGD1, CHRNG, UBE2F, GPR35, SH3BP4, PDCD1, GBX2, ATG9A, THAP4, STK11IP, SERPINE2, AGAP1, GPR55, DIS3L2, ZFAND2B, DOCK10, STK25, SNORC, PTMA, PRLH, GMPPA, SPHKAP, ALPP, FARP2, CRYBA2, FBXO36, IRS1, STK16, COPS8, KLHL30, NDUFA10, HTR2B, ESPNL, TM4SF20, WNT10A, COPS7B, PRKAG3, FAM124B, TTLL4, EIF4E2, SGPP2, INHA, USP40, TRIP12, NPPC, AGFG1, MFF, TWIST2, CDK5R2, DUSP28, NEU2, SLC16A14, HJURP, MTERF4, DNER, TUBA4A, SCLY, CCL20, UGT1A4, IHH, NMUR1, MRPL44, ILKAP, ITM2C, LRRFIP1, CTDSP1, STK36, RNF25, FEV, EFHD1, RETREG2, DTYMK, MLPH, AQP12B, UGT1A9, UGT1A8, CUL3, ARL4C, SPATA3, BCS1L, ATG4B, GLB1L, NHEJ1, WNT6, CNPPD1, UGT1A10, NYAP2, OTOS, NGEF, TUBA4B, HDAC4, PRSS56, UGT1A3, PER2, ACSL3, PRR21, UGT1A6, PDE6D, NEU4, DAW1, UGT1A1, EPHA4, SPEG, DES, ASB1, WDFY1, GAL3ST2, PSMD1, KIF1A, ANO7, HDLBP, OBSL1, PTPRN, HES6, MOGAT1, SCG2, PPP1R7, PID1, GPC1, ARMC9, FARSB, ING5, RAB17, D2HGDH, SAG, SPP2, SLC19A3, ACKR3, ZNF142, INPP5D, RBM44, RESP18, UGT1A5, COL6A3, SP100, COL4A3, SLC4A3

Column: 13578_2022_948_MOESM3_ESM.xlsx-Deletion_regions_in_CPCS1-3p21_2
Genes (23): POC1A, DUSP7, RAD54L2, ABHD14A-ACY1, IQCF3, ABHD14B, GRM2, ABHD14A, GPR62, PCBP4, RBM15B, IQCF6, DCAF1, ALAS1, ACY1, RRP9, MANF, RPL29, IQCF1, PARP3, IQCF2, IQCF5, TEX264

Column: 13578_2022_948_MOESM3_ESM.xlsx-Deletion_regions_in_CPCS1-2q35
Genes (132): CXCR1, DNER, PAX3, SP140L, IKZF2, IHH, TUBA4A, ZFAND2B, SLC4A3, AAMP, TMEM198, TM4SF20, XRCC5, CAB39, DIS3L2, SMARCAL1, WNT6, CYP27A1, PDE6D, AGFG1, SCG2, ABCA12, MYL1, TUBA4B, RNF25, RETREG2, DAW1, CRYBA2, PLCD4, ITM2C, HTR2B, CPS1, ACSL3, FEV, STK36, CTDSP1, MRPL44, WDFY1, DOCK10, SPAG16, FAM124B, FBXO36, NPPC, SP100, PRKAG3, USP37, DNAJB2, CNOT9, MREG, ERBB4, SPEG, CDK5R2, TEX44, BCS1L, PTMA, SPATA3, ATG9A, ACADL, CFAP65, ATIC, AP1S3, CNPPD1, COL4A4, ARMC9, RPE, FARSB, PNKD, SERPINE2, PSMD1, NHEJ1, OBSL1, GPBAR1, KCNE4, GPR55, IRS1, BARD1, ARPC2, NUCLEOLIN, CCL20, SP110, PTPRN, CATIP, CXCR2, GLB1L, ABCB6, TMEM169, WNT10A, STK11IP, RPL37A, SGPP2, COL4A3, TMBIM1, SLC16A14, RHBDD1, DES, TRIP12, KANSL1L, INHA, COPS7B, PECR, NYAP2, ANKZF1, ASIC4, SPHKAP, MFF, B3GNT7, ZNF142, CHPF, TTLL4, MOGAT1, SLC11A1, RESP18, SLC19A3, SLC23A3, VWC2L, LANCL1, TNP1, FN1, PID1, SP140, C2orf72, EPHA4, CUL3, IGFBP2, IGFBP5, GMPPA, RUFY4, TNS1, STK16, NMUR1, DNPEP, VIL1

Column: 13578_2022_948_MOESM3_ESM.xlsx-Deletion_regions_in_CPCS1-4q34_3
Genes (57): VEGFC, CENPU, SLC25A4, CCDC110, ENPP6, CFAP97, HPGD, GLRA3, CFAP96, WDR17, HELT, UFSP2, FAT1, CLDN22, CLDN24, NEIL3, STOX2, CDKN2AIP, ADAM29, DUX4, HAND2, SCRG1, FBXO8, CYP4V2, RWDD4, AGA, ACSL1, F11, ING2, ASB5, FAM149A, SNX25, SPATA4, CEP44, HMGB2, FRG1, CASP3, GALNT7, WWC2, TRIML1, TRIML2, SPCS3, SORBS2, TRAPPC11, LRP2BP, GPM6A, ZFP42, MTNR1A, FRG2, DCTD, SAP30, TLR3, PDLIM3, PRIMPOL, KLKB1, IRF2, ANKRD37

Column: 13578_2022_948_MOESM3_ESM.xlsx-Deletion_regions_in_CPCS1-1q42_3
Genes (235): RD3, EPRS1, SPMIP3, MRPL55, ZBTB18, OR2B11, PACC1, ARV1, SLC35F3, GARIN4, ZNF124, OR2AK2, LYPLAL1, ZP4, CHML, OR2T3, C1orf115, CEP170, KCNK2, WNT9A, PLD5, OR2C3, TAF1A, FAM177B, GCSAML, OR2T35, WDR64, IRF2BP2, TRIM11, NUP133, GREM2, RRP15, TGFB2, ENAH, ITPKB, LGALS8, CNST, FLVCR1, FMN2, TARBP1, VN1R5, OR2T27, OR2T6, SPATA17, USH2A, GPR137B, ACTN2, AIDA, OR2M5, ABCB10, OR2L2, DISC1, RAB4A, TSNAX, VASH2, GUK1, RBM34, OR2T10, FH, KCNK1, COA6, NLRP3, MAP1LC3C, OR11L1, CCDC185, GGPS1, MTR, DNAH14, SRP9, RHOU, SNAP47, OR2T8, OBSCN, SLC30A1, HHAT, DTL, OR2T5, CAPN8, HHIPL2, FSAF1, WNT3A, JMJD4, FBXO28, EXO1, TATDN3, EXOC8, OR14I1, GNPAT, LEFTY1, PROX1, INTS7, OR1C1, FAM89A, COG2, MARK1, ACBD3, SMYD2, TMEM63A, RAB3GAP2, OR2M7, ANGEL2, OPN3, RNF187, TRIM67, OR2T2, COQ8A, IBA57, PARP1, PRSS38, TRIM58, TOMM20, SCCPDH, H2BC26, PTPN14, NID1, SMYD3, OR2L3, EDARADD, SH3BP5L, RCOR3, OR14A16, CCSAP, OR2T34, NTPCR, WDR26, KCNH1, GNG4, ARF1, OR6F1, SPATA45, SPRTN, C1orf198, GALNT2, TLR5, OR2G2, COX20, DEGS1, CDC42BPA, DESI2, H3-4, CATSPERE, MIXL1, BPNT1, KCTD3, TRAF5, CAPN2, PYCR2, NSL1, RPS6KC1, TP53BP2, H2AC25, ZNF670, LIN9, LYST, SIPA1L2, PSEN2, RGS7, SDE2, GJC2, OR2M3, H3-3A, GPATCH2, OR2T11, ZNF669, KIF26B, TAF5L, SLC30A10, OR2G3, MIA3, LEFTY2, PGBD5, ZNF496, HLX, ZNF678, CAPN9, PCNX2, CNIH4, ARID4B, AGT, ZNF692, ATF3, OR2G6, KMO, NEK2, STUM, AHCTF1, DRC8, CHRM3, IARS2, BROX, CENPF, OR2T29, HEATR1, EGLN1, DISP1, CNIH3, ADSS2, HNRNPU, OR2T12, TFB2M, BATF3, C1orf35, LBR, ACTA1, LPGAT1, TBCE, RYR2, SDCCAG8, NENF, AKT3, ZNF672, OR2M2, ESRRG, MAP10, URB2, OR2T4, SUSD4, NVL, ZNF695, PGBD2, OR2L13, DUSP10, PPP2R5A, OR14C36, B3GALNT2, OR2W3, ERO1B, OR13G1, OR2L8, OR2T33, OR2M4, TTC13, TRIM17, EPHX1, OR2T1

Column: 13578_2022_948_MOESM3_ESM.xlsx-Deletion_regions_in_CPCS1-13q13_1
Genes (193): ALG11, ZMYM2, USPL1, MRPL57, EPSTI1, UFM1, MTUS2, LHFPL6, KL, SETDB2, TMEM272, UBL3, SGCG, KPNA3, RPL21, LATS2, DIAPH3, GTF3A, KBTBD7, SMAD9, MEDAG, TPTE2, URAD, CCDC70, STARD13, SACS, RUBCNL, VWA8, PRR20A, IFT88, PRR20E, DNAJC15, FAM124A, NHLRC3, CDK8, AMER2, MPHOSPH8, CAB39L, NUFIP1, RXFP2, CCDC169-SOHLH2, RCBTB1, LPAR6, SPRYD7, SOHLH2, CNMD, IL17D, DGKH, MTRF1, ESD, ZMYM5, PRR20B, THSD1, SKA3, C1QTNF9, CCDC169, TNFRSF19, WDFY2, CCNA1, GJB6, ENOX1, CDADC1, NEK5, RNF6, BRCA2, CSNK1A1L, FAM216B, SPART, TPT1, PHF11, SAP18, RB1, N4BP2L2, SUCLA2, PSPC1, LNX2, TRPC4, B3GLCT, NEK3, CDX2, SLC46A3, CKAP2, ATP8A2, COG3, ZDHHC20, AKAP11, POLR1D, FOXO1, INTS6, PRR20D, C1QTNF9B, SUPT20H, HMGB1, SERPINE3, RNF17, ERICH6B, WASF3, GTF2F2, ALG5, LRCH1, MTMR6, ITM2B, HTR2A, PROSER1, COG6, DCLK1, PCDH17, HSPH1, ALOX5AP, POMP, ARL11, WBP4, TRIM13, EBPL, FGF9, MRPS31, EEF1AKMT1, STOML3, XPO4, GJB2, NUP58, CRYL1, MICU2, PCDH8, SPATA13, GPR12, SERP2, ZAR1L, OLFM4, PDX1, GJA3, SUGT1, SLC7A1, SLC25A30, KCNRG, TTL, N4BP2L1, FRY, PABPC3, KATNAL1, MLNR, DHRS12, KBTBD6, FREM2, FNDC3A, TNFSF11, MIPEP, EXOSC8, TUBA3C, CYSLTR2, FLT1, TEX26, SLC25A15, CBY2, HNRNPA1L2, SERTM1, GSX1, RFC3, PRR20C, KCTD4, GPALPP1, RFXAP, SHISA2, VPS36, FLT3, ATP12A, ELF1, ZC3H13, RNASEH2B, RGCC, CPAP, MTIF3, CCDC122, LACC1, TSC22D1, SIAH3, PDS5B, LCP1, DLEU7, USP12, NBEA, UTP14C, MAB21L1, RCBTB2, NUDT15, ATP7B, NAA16, PARP4, POSTN, CPB2, RASL11A, MED4, PAN3

Column: 13578_2022_948_MOESM3_ESM.xlsx-Deletion_regions_in_CPCS1-9q34_13
Genes (173): MRPL41, CYSRT1, GFI1B, UAP1L1, SETX, QRFP, CLIC3, PPP1R26, LCN12, TMEM141, LCNL1, ASB6, DYNC2I2, NTNG2, REXO4, SLC34A3, CCDC183, NCS1, BARHL1, ARRDC1, C8G, TSC1, RAPGEF1, SNAPC4, NELFB, CAMSAP1, CACFD1, LHX3, SH3GLB2, OLFM1, DBH, NUP188, PNPLA7, QSOX2, TBC1D13, GTF3C5, GBGT1, STKLD1, GRIN1, LCN8, FUBP3, PTGDS, C9orf78, LCN10, AJM1, FUT7, PAXX, TTF1, COL5A1, GPR107, SLC2A6, PTGES, LCN1, PTPA, WDR5, FBXW5, ABL1, ASS1, DOLK, RNF224, UBAC1, SSNA1, NUP214, CEL, SOHLH1, TMEM203, STPG3, FAM163B, TRAF2, PHYHD1, PKN3, MAN1B1, NOTCH1, ENTR1, UCK1, DPP7, SURF1, MAMDC4, ENDOG, OBP2A, CARD9, PHPT1, IER5L, SPOUT1, PRDM12, GPSM1, EHMT1, VAV2, DNLZ, EXD3, ZMYND19, LCN6, AGPAT2, ZDHHC12, EGFL7, SURF4, DPH7, ANAPC2, ENTPD2, ABCA2, SAPCD2, KCNT1, CIMIP2A, AIF1L, SURF6, NDOR1, TOR1A, PAEP, TOR4A, SEC16A, C9orf50, SARDH, CACNA1B, OBP2B, ENTPD8, TOR1B, MYMK, SPACA9, MRPS2, NACC2, PMPCA, INPP5E, BRD3OS, NTMT1, NRARP, TMEM250, EXOSC2, DDX31, LRRC8A, BRD3, LCN15, RXRA, AK8, PRRC2B, PRRX2, CFAP77, LCN9, TPRN, NOXA1, MIGA2, FNBP1, FAM78A, NSMF, SURF2, MED22, CRAT, ADAMTSL2, ZER1, KYAT1, TUBB4B, RALGDS, DIPK1B, NPDC1, RABL6, SET, GTF3C4, POMT1, RNF208, PLPP7, FCN2, GLT6D1, ABO, LRRC26, PIERCE1, LAMC3, FCN1, FIBCD1, EDF1, USP20, ADAMTS13, DOLPP1, RPL7A, MED27

Column: 13578_2022_948_MOESM3_ESM.xlsx-Deletion_regions_in_CPCS1-10q26_3
Genes (90): BNIP3, CHST15, ADGRA1, ADAM12, GRK5, UTF1, PWWP2B, TCERG1L, PSTK, MKI67, C10orf90, BCCIP, SFXN4, HMX2, FAM24A, TACC2, C10orf120, KNDC1, EBF3, NKX1-2, EDRF1, CPXM2, ACADSB, CUZD1, HMX3, FUOM, MCMBP, PPP2R2D, LRRC27, IKZF5, DMBT1, JAKMIP3, MGMT, ADAM8, PLEKHA1, MTG1, C10orf88, FANK1, TEX36, PRDX3, ZNF511, PLPP4, BUB3, ECHS1, ABRAXAS2, FRG2B, FOXI2, NPS, GLRX3, CYP2E1, NKX6-2, BAG3, CALY, SEC23IP, TUBGCP2, EEF1AKMT2, CFAP46, INPP5A, CLRN3, ZRANB1, ARMS2, MMP21, OAT, SYCE1, ATE1, CTBP2, INSYN2A, DPYSL4, FAM53B, DOCK1, INPP5F, NSMCE4A, DUX4, PAOX, TIAL1, HTRA1, LHPP, VENTX, SPRN, STK32C, FGFR2, RGS10, UROS, PRAP1, PTPRE, BTBD16, WDR11, DHX32, GPR26, FAM24B

Column: 13578_2022_948_MOESM3_ESM.xlsx-Deletion_regions_in_CPCS1-3p14_1
Genes (20): EOGT, GXYLT2, EIF4E3, PPP4R2, ARL6IP5, GPR27, PDZRN3, FRMD4B, PROK2, UBA3, MITF, LMOD3, SHQ1, RYBP, FOXP1, TAFA1, TAFA4, SUCLG2, EBLN2, TMF1

Column: 13578_2022_948_MOESM3_ESM.xlsx-Deletion_regions_in_CPCS1-3q13_13
Genes (74): CD80, ZBTB20, ZDHHC23, LSAMP, HGD, DZIP3, NR1I2, TEX55, TAGLN3, ALCAM, LRRC58, QTRT2, ABHD10, TMEM39A, CBLB, TRAT1, ATG3, CFAP91, IGSF11, C3orf52, PHLDB2, DPPA4, MORC1, GSK3B, SIDT1, GUCA1C, CD200R1, ZBED2, UPK1B, CCDC191, RMP64, COX17, B4GALT4, CD200, GRAMD1C, SLC9C1, NECTIN3, GCSAM, BTLA, TIMMDC1, FSTL1, CCDC80, NDUFB4, IFT57, GAP43, GPR156, PLCXD2, SPICE1, CIP2A, DRD3, TMPRSS7, SLC35A5, CD96, PLA1A, HHLA2, BBX, MYH15, NAA50, CD200R1L, RETNLB, USF3, TIGIT, DPPA2, CFAP44, ADPRH, BOC, ARHGAP31, CD47, CCDC54, POPDC2, ATP6V1A, ZNF80, POGLUT1, GTPBP8

Column: 13578_2022_948_MOESM3_ESM.xlsx-Deletion_regions_in_CPCS1-14q24_2
Genes (394): BCL11B, NDUFB1, TMED8, RHOJ, ACYP1, UBR7, SUSD6, ZFYVE1, MAPK1IP1L, AHSA1, SIPA1L1, NRDE2, EVL, ABCD4, PELI2, TDP1, TECPR2, GPATCH2L, GPX2, GPR65, GALC, STON2, PCNX4, ZDHHC22, DMAC2L, PACS2, CATSPERB, DICER1, MTHFD1, PIGH, ATXN3, SNAPC1, NRXN3, ZFYVE26, TRIP11, KLC1, RPL36AL, LRRC74A, SIVA1, FLRT2, LGALS3, ADCK1, SAV1, CYP46A1, SIX1, NEK9, NAA30, GOLGA5, BDKRB1, RTN1, PLEKHD1, SYT16, CDCA4, VASH1, EIF2S1, TMEM121, C14orf39, MTA1, FAM181A, PPP2R5E, SIX6, RPS6KA5, ZNF839, GMFB, DNAAF2, DIO2, WARS1, BEGAIN, PSMC6, FANCM, SMOC1, IFI27L1, MIDEAS, DGLUCY, ENTPD5, AMN, ADSS1, MAX, ALDH6A1, HIF1A, TMEM179, KLHDC1, PRKCH, RPS29, FNTB, ACOT2, SOCS4, ANGEL1, PAPOLA, KLHL28, RAD51B, TRMT5, FLVCR2, PLEKHH1, TOGARAM1, MOK, CRIP2, SYNDIG1L, BBOF1, COX16, UNC79, COX8C, TNFAIP2, EXOC5, ISM2, SPTB, DCAF5, ATG14, CHGA, PPM1A, CEP170B, ADAM20, NID2, ARF6, INF2, CINP, EIF5, PTPN21, ZBTB25, DEGS2, OTX2, BAG5, IFT43, SNW1, TC2N, ATP6V1D, GPR132, MGAT2, TTC8, TMEM260, AHNAK2, AREL1, SERPINA10, SERPINA4, SYNE3, KCNK10, CDKL1, CEP128, CDC50B, TRIM9, SPTLC2, VCPKMT, TCL1A, GPR137C, GARIN2, DDX24, RDH12, SLC25A47, TXNDC16, GNPNAT1, HSP90AA1, C14orf180, CLBA1, PPP2R5C, NUMB, RPL10L, GPR135, ALKBH1, TTLL5, ASPG, FBXO34, SOS2, HSPA2, PRIMA1, ATL1, NGB, SLC35F4, ATP5MJ, GSC, OTUB2, DNAL1, VTI1B, AP5M1, GPHB5, SPATA7, PSMC1, ARMH4, ATG2B, WDR20, SGPP1, EML5, WDR25, ZNF410, ZC3H14, EXOC3L4, L3HYPDH, PGF, DYNC1H1, STYX, SERPINA6, ISCA2, GSTZ1, PROX2, SLC24A4, ABHD12B, RIN3, FOS, VRK1, YLPM1, CCDC85C, TDRD9, TTC7B, CPSF2, SEL1L, GTF2A1, GON7, CNIH1, KIAA0586, SIX4, CDKN3, WDHD1, SLC10A1, DHRS7, CDC42BPB, SRSF5, ACTR10, MNAT1, SERPINA11, SLC25A29, IRF2BPL, FSCB, L2HGDH, MDGA2, RTRAF, TCL1B, SERPINA12, POMT2, ADAM21, CIPC, DLGAP5, ANKRD9, NIN, PYGL, DLK1, FERMT2, CHURC1-FNTB, KLHDC2, VIPAS39, RCOR1, BMP4, MED6, SYNE2, BDKRB2, TRMT61A, RPS6KL1, AK7, TGFB3, KTN1, CCNK, DLST, CCDC177, C14orf132, SLIRP, EXD2, ACOT4, DDHD1, SLC39A9, TEDC1, BRF1, KCNH5, EIF2B2, LIN52, MARK3, SLC38A6, TMEM63C, MLH3, SAMD4A, FOXN3, GCH1, PPP1R36, PTGR2, CCDC88C, PAPLN, SLC8A3, PSEN1, ESRRB, PPP1R13B, IFI27, CGRRF1, LGMN, PCNX1, NPC2, TRAF3, ERO1A, RBM25, GPR68, TMX1, AKAP5, EML1, VSX2, KIF26A, PTGER2, ARG2, SYNJ2BP-COX16, PSMA3, PALS1, DIO3, ESR2, LRFN5, ZC2HC1C, LRR1, VRTN, TMEM229B, CHURC1, SETD3, CCDC175, GLRX5, PPP4R4, TTC9, KCNK13, SAMD15, ARID4A, MAP4K5, MIS18BP1, ZBTB1, MAP3K9, SERPINA5, DCAF4, YY1, TBPL2, FRMD6, DAAM1, RIOX1, LYSET, POLE2, SERPINA1, FCF1, NEMF, TIMM9, DORIP1, JDP2, CRIP1, ZBTB42, COQ6, FUT8, GNG2, PLEKHG3, BTBD6, TEX22, HEATR4, DACT1, ACOT1, FAM161B, SYNJ2BP, IFI27L2, FBLN5, GSKIP, CCDC196, ERG28, GALNT16, ERH, ITPK1, ZFYVE21, PTGDR, PPP4R3A, BTBD7, TOMM20L, XRCC3, DPF3, PLD4, ACTN1, FKBP3, ASB2, MOAP1, NUDT14, ZFP36L1, HHIPL1, RDH11, EFCAB11, RGS6, CCDC197, RAB15, CALM1, RTL1, TSHR, PNMA1, SERPINA3, BATF, JKAMP, SERPINA9, TMED10, NOXRED1, CLMN, GPHN, PLEK2, COA8, LTBP2, CKB, AKT1, JAG2, CCDC198, WDR89, ACOT6, PRPF39

Column: 13578_2022_948_MOESM3_ESM.xlsx-Deletion_regions_in_CPCS1-7q34
Genes (264): AGAP3, CNPY1, TMEM229A, NDUFB2, CLCN1, SLC35B4, LOC728743, KCP, CFTR, MNX1, NUB1, ASB10, XRCC2, ZNF862, TSGA13, PAXIP1, ZNF777, ST7, OPN1SW, KCND2, OR2A5, ZC3HAV1, SLC13A4, TRPV5, PDIA4, NUP205, ESYT2, GARIN1A, RBM33, CLEC2L, CPA5, CAV2, KCNH2, TAS2R60, SMARCD3, TNPO3, ZC3HAV1L, SVOPL, CCDC136, OR9A2, ZNF425, GRM8, OR2A1, FAM131B, NCAPG2, GIMAP1-GIMAP5, PIP, PTN, HILPDA, GIMAP8, CRYGN, RBM28, ACTR3C, TAS2R5, PTPRZ1, OR2A14, ING3, STRA8, HIPK2, ADCK2, TFEC, LUC7L2, GSTK1, FAM180A, LRRC61, AKR1B10, EPHB6, GBX1, AKR1D1, FSCN3, FEZF1, KRABD3, CPA4, TSPAN33, LMBR1, IRF5, LEP, TBXAS1, PRSS1, DENND2A, NOS3, CPA1, SLC13A1, CHCHD3, PRSS37, NOBOX, SOFU1, BPGM, TMEM176A, CYREN, OR2A7, ABCB8, GIMAP6, MRPS33, MKLN1, ASB15, PRKAG2, GCC1, OR2A12, CEP41, OR2A25, TSPAN12, KMT2C, SLC4A2, MEST, WASL, HYAL4, TRPV6, TAS2R4, GIMAP7, RNF133, EZH2, WDR91, FASTK, ZYX, VIPR2, INSIG1, PODXL, MGAM, PARP12, IQUB, NAA38, DGKI, ATP6V0A4, PTPRN2, SSMEM1, UBN2, PAX4, ZNF398, SND1, GPR37, CPA2, ZNF786, ZNF282, TMEM139, ZNF212, CTTNBP2, RHEB, TMEM176B, ATP6V0E2, CDK5, TAS2R38, WDR86, RAB19, DENND11, IMPDH1, RNF148, TMUB1, ASZ1, TCAF2, PRRT4, CPED1, CADPS2, HTR5A, OR2A42, SMO, TMEM213, DPP6, TMEM140, CTAGE4, SLC37A3, PLXNA4, COPG2, GIMAP5, POT1, EXOC4, FLNC, CHRM2, CASP2, NOM1, NRF1, KLRG2, CTAGE6, LRGUK, LRRC4, CNOT4, WNT2, SHH, SPAM1, FAM3C, TPK1, C7orf33, MET, KIAA1549, NDUFA5, GIMAP2, AKR1B15, TCAF1, ZNF746, KLF14, ZNF783, PRSS2, ZNF775, DNAJB6, KEL, RNF32, ZC3HC1, OR2A2, KDM7A, TRIM24, CNTNAP2, CHPF2, WNT16, CREB3L2, AGK, TAS2R39, DYNC2I1, GIMAP1, WEE2, TES, RARRES2, TMEM209, GALNTL5, AHCYL2, UBE2H, TAS2R16, KLHDC10, AASS, ZNF800, ARF5, CUL1, OR2F1, ARHGEF5, STRIP2, AGBL3, ARHGEF35, REPIN1, ZNF467, ACTR3B, CTAGE15, EPHA1, CALD1, CAPZA2, TAS2R41, TAS2R3, SSBP1, OR9A4, GARIN1B, ASIC3, CLEC5A, EN2, ABCF2, AKR1B1, OR6B1, GALNT11, OR2F2, TAS2R40, ATG9B, GIMAP4, IFT56, MTPN, STMP1, MDFIC, ATP6V1F, ANKRD7, BRAF, METTL2B, UBE3C, PRSS58, OR6V1, CAV1, LMOD2, CALU, MKRN1

Column: 13578_2022_948_MOESM3_ESM.xlsx-Deletion_regions_in_CPCS1-3q23
Genes (29): TM4SF4, TM4SF1, HPS3, SLC9A9, DIPK2A, PLSCR5, CPA3, ATR, PLSCR2, U2SURP, PLSCR1, CPB1, GK5, PLSCR4, HLTF, XRN1, ZIC4, PLS1, PLOD2, TM4SF18, GYG1, CHST2, CP, ZIC1, PCOLCE2, AGTR1, TRPC1, TFDP2, PAQR9

Column: 13578_2022_948_MOESM3_ESM.xlsx-Deletion_regions_in_CPCS1-6q21
Genes (113): SIM1, CD164, LIN28B, CEP85L, SCML4, FAM184A, REV3L, VGLL2, UFL1, PRDM13, CCNC, MCHR2, SNX3, SLC35F1, CEP57L1, QRSL1, ROS1, LYRM2, CALHM5, GPR63, ARMC2, CASP8AP2, FUT9, HDAC2, ZUP1, GTF3C6, OSTM1, TRAPPC3L, HACE1, NT5DC1, ASF1A, MDN1, SESN1, GJA10, ASCC3, DCBLD1, FAXC, MAP3K7, CALHM4, KLHL32, RPF2, WASF1, FAM162B, GPRC6A, HS3ST5, TSPYL1, GPR6, FIG4, GRIK2, NUS1, CALHM6, SLC22A16, AFG1L, SEC63, PLN, BEND3, PDSS2, BACH2, KPNA5, ZBTB24, EPHA7, GABRR2, FBXL4, CDC40, SLC16A10, METTL24, ATG5, PPIL6, SMPD2, UBE2J1, AK9, MAN1A1, POU3F2, NR2E1, POPDC3, TRAF3IP2, LAMA4, FOXO3, RWDD1, RSPH4A, POPDC1, FRK, FHL5, RRAGD, MCM9, PNISR, AMD1, PRDM1, COQ3, MARCKS, SOBP, NDUFAF4, MICAL1, CDK19, PREP, RTN4IP1, CCN6, TUBE1, MMS22L, TSPYL4, SLC60A2, FAM229B, MTRES1, DDO, DSE, RFPL4B, ANKRD6, MANEA, GOPC, USP45, COL10A1, FYN, RFX6

Column: 13578_2022_948_MOESM3_ESM.xlsx-Deletion_regions_in_CPCS1-5q14_3
Genes (102): CCNH, SERINC5, SMN2, HMGCR, CARTPT, GTF2H2, TMEM174, HOMER1, ZFYVE16, COX7C, CDK7, HEXB, SPZ1, F2R, JMY, MRPS27, RAD17, MAP1B, SV2C, MARVELD2, BHMT, S100Z, RASGRF2, ZNF366, SERF1B, CETN3, MBLAC2, RPS23, BTF3, GTF2H2C_2, TBCA, F2RL2, EDIL3, FCHO2, XRCC4, OTP, IQGAP2, CKMT2, POLR3G, TMEM167A, BHMT2, DHFR, UTP15, NAIP, VCAN, POLK, TAF9, KGD4, SCAMP1, ARRDC3, ANKRD34B, SLC30A5, FAM169A, WDR41, AP3B1, TNPO1, LYSMD3, ARHGEF28, ZCCHC9, NSA2, ZBED3, BDP1, ENC1, ACOT12, GFM2, FAM151B, SSBP2, PIK3R1, GTF2H2C, LHFPL2, TENT2, MSH3, RASA1, MTX3, CMYA5, F2RL1, AGGF1, SMN1, ATG10, TMEM161B, THBS4, ADGRV1, OCLN, ARSB, CENPH, GCNT4, CCDC125, ANKRD31, ANKRA2, PTCD2, SERF1A, MCCC2, TMEM171, CERT1, FOXD1, POC5, MEF2C, CRHBP, CCNB1, PDE8B, DMGDH, HAPLN1

Column: 13578_2022_948_MOESM3_ESM.xlsx-Deletion_regions_in_CPCS1-8p12
Genes (111): SH2D4A, NPM2, SORBS3, ZNF395, CHRNA2, TNFRSF10D, SCARA3, EXTL3, NAT2, CSGALNACT1, BIN3, NKX2-6, NAT1, PPP2CB, TNFRSF10B, TTI2, GFRA2, PBK, PPP3CC, DUSP26, C8orf58, PURG, FHIP2B, DOCK5, EPHX2, ADRA1A, EGR3, TNFRSF10A, DPYSL2, TEX15, NRG1, UBXN8, ZNF703, PLPBP, LGI3, PNMA2, LOXL2, REEP4, ATP6V1B2, GTF2E2, ASAH1, PPP2R2A, LPL, SLC25A37, FGL1, CCDC25, ADAM28, DCTN6, ENTPD4, NEFL, DUSP4, RBPMS, ADAMDEC1, FZD3, RHOBTB2, SARAF, PCM1, HMBOX1, STC1, ELP3, DOK2, PIWIL2, UNC5D, NUGGC, PHYHIP, PEBP4, TNFRSF10C, SCARA5, POLR3D, CDCA2, ESCO2, ADAM7, EBF2, SLC18A1, XPO7, INTS9, KCTD9, ERLIN2, PDLIM2, KIF13B, NUDT18, GSR, KCNU1, FGF17, NEFM, NKX3-1, MAK16, BMP1, RNF122, R3HCC1, MBOAT4, CHMP7, CLU, SLC39A14, LEPROTL1, GNRH1, PTK2B, SFTPC, DMTN, FBXO16, POFUT3, STMN4, HR, TRIM35, CCAR2, WRN, LZTS1, INTS10, PNOC, PSD3, BNIP3L
